Paper: PMC4117957
Gene lists read by software from the paper's tables and supplementary files (Rummagene). Names were converted to human gene symbols, whatever the organism studied; row order is not kept.

Column: 12864_2013_6301_MOESM6_ESM.xlsx-Sheet1-Gene
Caption: different fixed alleles in commercial and at least one of the local breeds, affecting **6**  Additional file 6: SNPs in coding sequence with extreme differences in allele frequencies (F st = 1) between commercial and local pig populations. (XLSX 18 KB)
Genes (64): PGLYRP4, MIA3, SEMA4D, TFEC, SCEL, PLG, PPARG, CCKAR, TIRAP, EPHA1, DST, RP1L1, NRXN2, FAN1, PCDH15, HTR2B, ASPM, NEDD4L, LAMC3, ELAPOR1, MUTYH, CLN5, CDCA5, STRA8, PLAG1, MAP2, LEO1, PLD1, ENAM, AGFG1, HCLS1, DYRK3, BBS2, EIF2AK3, CYP24A1, FANCD2, ZDHHC8, SOX30, A2M, DDO, PLA2G1B, MTFR2, RECK, AZGP1, USH1C, CHL1, GEN1, MYH13, DZIP1, UNC13C, STAB1, VASH1, OPRK1, IL12RB2, TAS2R40, PPEF2, MACF1, KRT4, TTC3, PIWIL2, CAMK1, DNASE2, LIG4, CUX2
